Paper: PMC8166228 (part 2 of 2)
Gene lists read by software from the paper's tables and supplementary files (Rummagene). Names were converted to human gene symbols, whatever the organism studied; row order is not kept.

Column: Table_4.xlsx-Sheet1-Unnamed_4
Caption: could be one of the potential target genes of miR-1258 ( Figure 3A and **Supplementary Table S4**)  Click here for additional data file
Genes (2256): A1CF, AADAC, AAK1, AARS1, ABCA10, ABCA6, ABCB8, ABCC9, ABCG1, ABHD14B, ABHD15, ABHD17A, ABITRAM, ABLIM3, ABRAXAS2, ACAD8, ACAN, ACBD7, ACER2, ACER3, ACKR2, ACLY, ACP7, ACSM2B, ACTN2, ACTR3, ACTR8, ACVR1C, ADAM12, ADAM28, ADAMTS13, ADAMTS4, ADAMTS9, ADAP1, ADAT1, ADCY7, ADD2, ADGRL3, ADH5, ADM2, ADNP2, ADPRH, ADPRHL1, ADRA2A, ADSL, AFF1, AFF2, AFMID, AGO4, AGR2, AGTPBP1, AHCY, AHCYL2, AHR, AICDA, AIG1, AJAP1, AK4, AK5, AKAP3, AKAP5, AKR7A2, AKR7L, AKT1, AKT3, ALDH3B1, ALDH6A1, ALDOA, ALG1, ALG10B, ALG2, ALKBH1, ALKBH4, ALPK2, ALPK3, AMER3, AMMECR1, AMOTL1, AMPD3, AMZ1, ANG, ANGEL1, ANGPTL3, ANK3, ANKDD1A, ANKFY1, ANKH, ANKHD1-EIF4EBP3, ANKRD12, ANKRD13C, ANKRD29, ANKRD34B, ANKRD34C, ANKRD40, ANKRD45, ANKRD46, ANO5, ANP32E, ANTXR2, ANXA3, AP1G1, AP1S3, AP5M1, APBB2, APEX2, APH1A, APH1B, APOA1, APOB, APOL6, APOLD1, APOOL, APP, AQP1, AQP5, AQP7, ARB2A, ARCN1, AREL1, ARF6, ARFGEF3, ARFIP1, ARFIP2, ARG2, ARHGAP1, ARHGAP11B, ARHGAP20, ARHGAP28, ARHGAP29, ARHGAP44, ARHGAP5, ARHGEF10, ARHGEF38, ARHGEF39, ARHGEF5, ARHGEF9, ARID2, ARIH1, ARK2C, ARL10, ARL5B, ARMC10, ARMS2, ARNT2, ARSD, ARSF, ARSK, AS3MT, ASAP1, ASCC1, ASCL1, ASH1L, ASIP, ASPH, ASPHD2, ASPSCR1, ASXL2, ATF3, ATG12, ATG14, ATL3, ATOSB, ATP12A, ATP13A3, ATP1B3, ATP1B4, ATP2A2, ATP2B3, ATP5MF-PTCD1, ATP6V0A2, ATP6V1D, ATP6V1G1, ATP7A, ATP8A2, ATP9A, ATXN1L, ATXN7L3B, AZIN1, B3GALT5, B3GAT1, B3GNT9, BACE1, BACH2, BAZ2B, BBIP1, BBS5, BBS7, BCAS4, BCL11A, BCLAF3, BDP1, BEND4, BEND6, BEST1, BEST3, BET1, BFAR, BICRAL, BID, BLOC1S2, BLTP3B, BLVRA, BMP7, BMPER, BMPR2, BNC2, BNIP2, BNIP3L, BPHL, BPTF, BRD10, BRWD1, BRWD3, BSN, BSND, BTD, BTLA, BTRC, BUB1, C11orf87, C14orf119, C18orf21, C18orf32, C1GALT1C1, C1QL3, C1orf21, C1orf50, C21orf58, C2CD5, C2orf66, C3orf38, C3orf70, C4orf33, C5orf46, C5orf63, C6orf132, C6orf141, C8orf33, C8orf44-SGK3, CA12, CABLES2, CABP4, CACNA1E, CACNG1, CACNG3, CACNG4, CALCOCO2, CALCRL, CALHM5, CALML4, CALN1, CAMK1D, CAMK2D, CAMK4, CAPN7, CAPS, CAPZB, CARD11, CARNMT1, CASD1, CASKIN2, CASP14, CASP7, CASQ2, CASTOR2, CAVIN2, CBR4, CBX5, CBX6, CC2D1B, CCDC102B, CCDC121, CCDC137, CCDC141, CCDC160, CCDC186, CCDC25, CCDC8, CCDC80, CCDC88A, CCDC90B, CCDC97, CCM2L, CCNE2, CCNG2, CCNT2, CCR7, CD177, CD180, CD200R1, CD274, CD28, CD2AP, CD300LB, CD34, CD3D, CD72, CD79A, CD80, CD83, CDAN1, CDC14B, CDC16, CDC20B, CDC23, CDC42BPA, CDC42EP1, CDC42EP3, CDC42SE1, CDCP1, CDH19, CDH7, CDH9, CDK17, CDK2AP1, CDK6, CDKN2C, CDV3, CEACAM1, CECR2, CELF2, CELF3, CENPC, CENPL, CENPP, CEP104, CEP126, CEP128, CEP43, CEP63, CEP72, CEP89, CEP97, CETN3, CFAP263, CFAP298, CFAP300, CFAP44, CFHR2, CHAC2, CHCHD1, CHD7, CHD9, CHIC2, CHM, CHMP2B, CHP2, CHRAC1, CHRM2, CHST14, CHST3, CIBAR1, CIITA, CILK1, CKB, CKS1B, CLCN4, CLCN5, CLCN6, CLDN12, CLDN19, CLDN8, CLEC1B, CLEC2D, CLEC4G, CLEC5A, CLIC4, CLIP2, CLMN, CLOCK, CLPB, CLSTN2, CLTC, CMKLR1, CMTM4, CNBP, CNIH1, CNIH4, CNKSR3, CNNM2, CNNM3, CNNM4, CNPY1, CNR2, CNTNAP3, CNTNAP3B, COA3, COA5, COBLL1, COG5, COG6, COG8, COL4A4, COL6A1, COL6A5, COL6A6, COLEC10, COMMD10, COPS8, COQ7, COX15, COX18, CPEB4, CPM, CPN2, CPNE5, CPSF2, CPSF7, CR1, CRAMP1, CRB2, CREB1, CREG2, CRIPTO, CRISPLD2, CRK, CRPPA, CRTC3, CRX, CSAD, CSDC2, CSF1R, CSMD1, CSNK1G1, CSRNP3, CST7, CSTB, CSTF2, CSTPP1, CTAGE1, CTBP2, CTDSP1, CTDSP2, CTDSPL2, CTNNA2, CTNNA3, CTSB, CTSS, CUL2, CUL3, CUL4A, CYB5D1, CYB5R2, CYFIP1, CYLD, CYP20A1, CYP2U1, CYP4F3, CYTH2, DAAM2, DACH1, DACT3, DAG1, DAPK1, DAPK2, DBX2, DCAF6, DCAF8L1, DCC, DCLK3, DCTN4, DCTN5, DCX, DDIAS, DDX17, DDX18, DDX52, DENND2B, DENND6A, DERL2, DFFA, DGCR6L, DGKG, DIAPH2, DICER1, DIP2A, DIS3, DISC1, DLG1, DLG3, DLG5, DLGAP2, DLK1, DLX4, DMAC2L, DMD, DNAAF2, DNAAF5, DNAH9, DNAI4, DNAI7, DNAJB14, DNAJC10, DNAJC16, DNAJC21, DNAJC5B, DNAL1, DNER, DNMBP, DNMT3B, DOCK4, DOK6, DOLPP1, DPH3, DPY19L2, DPYD, DRAXIN, DRG1, DSEL, DSG2, DSG4, DST, DTX3, DUSP18, DUSP28, DYRK1A, E2F1, E2F2, E2F8, EBF2, EBF4, EBLN2, ECHDC2, EDNRA, EEF1AKMT3, EEF2K, EEIG2, EFCAB11, EFCAB14, EFEMP1, EFEMP2, EFHD2, EGFR, EIF1AD, EIF2AK2, EIF2S3, EIF3A, EIF4E, EIF4EBP2, EIF4EBP3, EIF5A2, EIF5AL1, ELF5, ELOVL2, ELOVL6, ELOVL7, ELP5, EML1, EMSY, EMX1, EMX2, ENAH, ENPP4, ENPP5, ENTPD1, ENTPD4, ENTPD5, ENTPD7, EPB41L1, EPB41L5, EPB42, EPG5, EPHA4, EPHB1, EPHX2, EPN3, EPOR, EPPIN, EPPIN-WFDC6, EPS15, EPS8, ERBB4, ERCC4, ERCC6, ERCC8, EREG, ERG, ERGIC1, ERICH3, ERN1, ESCO1, ESR2, ESRRG, ESYT1, ETNK1, ETS2, ETV6, EVC, EVI5, EXD1, EXD2, EXOSC2, EXPH5, F11R, F2RL2, FADS2, FAM107B, FAM111A, FAM120B, FAM13A, FAM156A, FAM156B, FAM162B, FAM174C, FAM184B, FAM199X, FAM216B, FAM222A, FAM229B, FAM234B, FAM241A, FAR2, FASLG, FASTKD2, FAXDC2, FBLIM1, FBN1, FBXL3, FBXO30, FBXO40, FBXO41, FBXO46, FBXO47, FCHSD2, FCN2, FCRL3, FCRL5, FECH, FEM1B, FEM1C, FER, FETUB, FGA, FGD6, FGF10, FGF12, FGF2, FHAD1, FHL5, FIG4, FIZ1, FKBP5, FLT3, FMN1, FMNL3, FMO2, FOXI2, FOXJ3, FOXK1, FOXK2, FOXL2NB, FOXN4, FOXO3, FOXO4, FOXP4, FPR1, FPR3, FREM3, FRMPD4, FRS2, FSBP, FSD2, FTL, FUNDC2, FUT9, FXN, FXR1, FXYD4, FXYD5, FYCO1, FYRD1, FZD10, FZD3, FZD5, G6PC1, GABRA1, GABRA4, GABRA5, GABRG2, GAD2, GALC, GALNT13, GALNT5, GALNT8, GAPT, GAREM1, GAREM2, GARIN1A, GASK1B, GATA6, GATC, GBP3, GCA, GCM2, GDA, GDF11, GDPD1, GDPD4, GEMIN2, GET4, GFOD2, GFRA1, GFRA2, GGA2, GIGYF2, GJA9, GJB2, GJB4, GK, GLIPR1, GLIS2, GLIS3, GLS, GLUL, GLYAT, GLYATL1, GLYATL3, GMFB, GNA12, GNA13, GNB1, GNB1L, GNG12, GNG2, GNG4, GOLGA6A, GOLGA6B, GOLGA6C, GOLGA6D, GOSR2, GPAM, GPATCH2L, GPATCH8, GPBP1, GPC4, GPC5, GPC6, GPM6B, GPN2, GPR107, GPR17, GPR174, GPR183, GPR22, GPR26, GPR27, GPR75, GPRIN2, GPRIN3, GPT2, GPX8, GRAP, GRAP2, GREM1, GRHPR, GRID1, GRIN2A, GRK4, GRM2, GSTM5, GSTO2, GTF2I, GTF3C3, GTF3C4, GTPBP8, GUCY1A1, GUCY1A2, GUCY1B1, GUF1, GULP1, GXYLT1, GXYLT2, GYG2, GYPE, H2AC13, H2AC4, H2BW2, H3C2, H3C7, HACD2, HACD3, HACD4, HAPLN1, HAUS1, HAUS2, HAVCR1, HCFC2, HCN1, HDAC11, HDAC2, HDAC3, HDDC3, HDIP1, HEBP2, HEG1, HELLS, HEMK1, HERPUD2, HES4, HEYL, HGFAC, HHIPL1, HID1, HIVEP3, HLA-DRB1, HLA-DRB5, HMBOX1, HMGB1, HMGCS2, HMX2, HNF4A, HNRNPDL, HNRNPU, HOMER1, HOOK3, HOXA9, HOXB1, HOXC12, HOXC13, HOXD10, HOXD9, HPS3, HS2ST1, HS3ST1, HS3ST3B1, HS6ST3, HSD11B1, HSDL2, HSF5, HSPA1L, HSPB7, ID4, IFIT3, IFNAR1, IFNAR2, IFT22, IFT70A, IGDCC3, IGF1R, IGF2BP3, IGFBP4, IGFBPL1, IKZF3, IL10, IL13RA1, IL15RA, IL16, IL17RA, IL17RD, IL18BP, IL18R1, IL22RA1, IL3RA, IL4R, IL5RA, IL6R, IL6ST, ILF3, IMP4, INA, INAVA, ING1, INSC, INSR, IPO7, IPO8, IPPK, IQCB1, IRS4, ISCA1, ISCA2, ISLR2, IST1, ITGA1, ITGA2, ITGA3, ITGA6, ITGAV, ITGB3, ITIH6, ITM2A, ITPK1, ITPKB, ITPRIP, IVNS1ABP, JADE2, JAK3, JAM2, JARID2, JKAMP, JMJD1C, JPH3, JUN, KANSL1L, KATNAL1, KATNBL1, KBTBD12, KCNAB3, KCNB1, KCNC3, KCND3, KCNH1, KCNH5, KCNIP1, KCNIP4, KCNJ6, KCNK1, KCNK10, KCNK12, KCNK17, KCNK5, KCNQ3, KCTD16, KCTD8, KDELR1, KDM1B, KDM4B, KDM5A, KDM5B, KDM7A, KHDC4, KHNYN, KHSRP, KIAA0040, KIAA0586, KIAA0825, KIAA1143, KIAA1549, KIAA1549L, KIAA1671, KIAA1958, KIF18B, KIF1B, KIF21A, KIF3A, KIF6, KIRREL1, KLB, KLF13, KLF7, KLHL11, KLHL18, KLHL23, KLHL24, KLHL27, KLHL29, KLHL32, KLHL38, KLHL9, KLRC4, KLRG1, KNL1, KPNA4, KPNA6, KRABD3, KRT77, KRT85, KRTAP1-1, KRTAP19-5, KRTAP5-4, KRTAP5-7, KSR2, KYAT3, L3MBTL1, L3MBTL4, LAMB4, LAMC1, LAMTOR3, LANCL1, LAPTM4B, LARP1, LARP1B, LARP4B, LARS1, LATS1, LATS2, LCLAT1, LCOR, LCORL, LDHAL6A, LDLRAD4, LEF1, LEPROT, LETMD1, LGALS8, LILRA6, LILRB2, LILRB3, LILRB5, LIN54, LINS1, LIPT2, LIX1, LIX1L, LMF1, LMOD1, LMX1A, LNPEP, LNPK, LONP2, LPAR4, LRATD1, LRCH3, LRGUK, LRIF1, LRP1B, LRPAP1, LRRC1, LRRC25, LRRC3, LRRC55, LRRC58, LRRC75A, LRRC8B, LRRD1, LRRTM2, LSM6, LTAP1, LURAP1L, LYPD5, LYRM2, LYSMD4, LYVE1, MAB21L3, MACF1, MACO1, MACROD2, MAD2L1, MAFG, MAGEB10, MAL2, MALL, MALT1, MAMDC2, MAMDC4, MAML2, MAN1C1, MAP2K6, MAP3K2, MAP3K21, MAP3K5, MAP3K7, MAP3K7CL, MAP3K9, MAP4K2, MAP6D1, MAP7, MAP7D3, MAPK1, MAPK13, MAPK14, MAPKAPK5, MAPRE3, MARCHF1, MARCHF8, MAVS, MB, MBD1, MBD3, MBL2, MBLAC1, MBP, MBTD1, MCC, MCF2L2, MCFD2, MCM4, MCUR1, MDFIC, MDM4, MED14, MED29, MEDAG, MEF2C, MEIOC, MEMO1, METAP1D, METTL24, METTL6, MEX3A, MFAP3, MFAP3L, MFNG, MFSD2A, MFSD6, MFSD8, MGA, MIB1, MID2, MIDEAS, MIEF1, MINDY2, MITF, MKKS, MKLN1, MKRN3, MLEC, MLF1, MLF2, MLLT11, MLLT3, MLLT6, MLPH, MLXIP, MMAA, MMADHC, MME, MMGT1, MMP16, MOB3B, MOBP, MOCS2, MON1B, MON2, MOSPD2, MPDZ, MPEG1, MPHOSPH9, MPL, MPP3, MPP7, MPRIP, MPZL1, MR1, MRC2, MRFAP1, MRPL12, MRPL17, MRPL19, MRPL3, MRPL50, MRPL51, MRPS17, MRPS18C, MRPS30, MRPS5, MRRF, MRS2, MRTFB, MS4A1, MS4A3, MS4A6A, MSANTD3, MSH3, MT-ATP6, MT-ND4L, MT1F, MTARC1, MTDH, MTERF1, MTM1, MTMR1, MTMR4, MTUS1, MVB12B, MYC, MYH9, MYL12A, MYLK, MYLK3, MYO15A, MYO18A, MYO1B, MYO1E, MYO6, MYORG, MYOZ3, MYPN, MYPOP, MYT1, N4BP3, NAA25, NAA30, NAA40, NAA50, NAALAD2, NAALADL1, NAALADL2, NABP1, NADK2, NALCN, NALF1, NANOG, NANOS1, NANP, NAT9, NBEAL2, NCAPD3, NCAPG, NCBP1, NCKAP1, NCMAP, NCR3LG1, NDE1, NDFIP1, NDFIP2, NDUFA3, NDUFB4, NDUFS1, NECAB3, NECAP2, NECTIN4, NEDD4L, NEK9, NEMP2, NEU3, NEXMIF, NF1, NFAT5, NFKBID, NHLRC2, NHLRC3, NHP2, NHSL2, NINJ1, NIPAL1, NKAIN4, NKTR, NKX3-1, NLN, NLRP12, NME6, NMUR2, NNMT, NOL12, NOL4L, NOS1AP, NOS2, NPAP1, NPFFR1, NPFFR2, NPHP3, NPPC, NPR3, NR3C1, NR4A2, NRG1, NRG2, NRG4, NRIP1, NRK, NRP1, NRXN1, NSD1, NSL1, NSMCE3, NSUN5, NT5C1A, NT5DC3, NTPCR, NTRK2, NUDCD1, NUDCD2, NUDT21, NUDT4, NUFIP1, NUP210L, NUP50, NUP93, NUS1, NWD2, OCIAD2, OCLN, ODR4, OLFM3, OLFML2A, OMD, OMP, ONECUT1, ONECUT2, OOSP2, OPA3, OPHN1, OPRK1, OR2H1, ORC4, ORC6, OSBP, OSBPL3, OSBPL6, OSBPL8, OSTF1, OTC, OTUD6A, OTUD6B, OTUD7B, OTULINL, OXTR, P2RY1, P4HA2, PABIR1, PACSIN1, PADI3, PAK5, PALM2AKAP2, PALS1, PANK1, PANX1, PAPOLA, PAPOLG, PAQR5, PAQR8, PARD3B, PARG, PARP15, PARP3, PARVA, PAWR, PAX6, PBRM1, PBX1, PCBD1, PCBP2, PCDH7, PCDHB11, PCDHB15, PCDHB16, PCLAF, PCNP, PCP4L1, PCSK1, PCSK2, PCSK9, PCTP, PCYOX1, PCYT1B, PDE11A, PDE3A, PDE4DIP, PDE7A, PDE7B, PDF, PDGFRA, PDHX, PDP2, PDX1, PDYN, PEA15, PEAR1, PEG3, PELO, PEX12, PEX26, PEX5L, PEX7, PFAS, PFKFB2, PGAP1, PGBD4, PGLYRP4, PGM2L1, PGPEP1, PGR, PHF20L1, PHF7, PHF8, PHLPP1, PHOX2A, PHOX2B, PHYHIPL, PHYKPL, PIAS1, PIGC, PIGV, PIGX, PIK3C2A, PIK3C2B, PIK3C3, PIK3CD, PIK3IP1, PIK3R1, PIK3R2, PIMREG, PINK1, PIP4K2A, PITPNA, PITPNM3, PIWIL2, PIWIL3, PKHD1L1, PKIA, PKNOX2, PKP4, PLA2G12A, PLA2G4C, PLA2G4F, PLAC8, PLCD1, PLCD4, PLCE1, PLCG1, PLCL1, PLCXD3, PLEKHA3, PLEKHA8, PLEKHG4B, PLEKHH1, PLEKHM3, PLEKHO1, PLEKHS1, PLLP, PLN, PLRG1, PLXDC2, PLXNA1, PMP22, PNMA5, POGK, POGLUT3, POGZ, POLA2, POLDIP3, POLH, POLR1A, PON1, POPDC1, POTED, POU5F1B, PPARA, PPARGC1A, PPARGC1B, PPIL6, PPL, PPM1A, PPM1K, PPM1L, PPP1R12B, PPP1R15A, PPP1R26, PPP1R3E, PPP1R8, PPP2R2B, PPP2R5E, PPP3R2, PRDM16, PRDM6, PREPL, PREX2, PRICKLE1, PRICKLE2, PRICKLE4, PRKACB, PRKAR1A, PRKCA, PRKCB, PRKD2, PRKD3, PRKG2, PRKN, PRLR, PRMT3, PRMT6, PRORP, PROSER2, PROSER3, PRP4K, PRPF38A, PRR15L, PRR27, PRXL2B, PSCA, PSD3, PSD4, PSMB2, PSMC2, PSMD10, PSMG4, PSPH, PTAFR, PTBP2, PTBP3, PTCD1, PTCD3, PTCH1, PTCHD1, PTGER3, PTGER4, PTGES, PTGFRN, PTGR3, PTPN11, PTPN18, PTPN20, PTPN3, PTPRB, PTPRE, PTTG1IP, PUDP, PUM2, PURG, PWP1, PYCARD, PYGO1, PYGO2, QKI, QPCTL, QRICH1, QRSL1, QTMAN, R3HDM1, RAB23, RAB30, RAB35, RAB38, RAB3B, RAB3C, RAB3GAP1, RAB3GAP2, RAB40B, RAB41, RAB4B, RAB6B, RAB7A, RAD1, RAD54B, RAD9B, RADX, RAET1L, RALA, RALB, RALGPS2, RANBP3L, RANBP6, RANGRF, RAPH1, RASGRF2, RASSF6, RAX, RB1, RBM14, RBM17, RBM18, RBM19, RBM23, RBM25, RBM28, RBMS2, RBMS3, RBPJ, RCAN3, RCC1, RCCD1, RD3, REL, RELA, RELCH, RELT, RETSAT, RFC2, RGL2, RGP1, RGS22, RGS7BP, RGSL1, RHBDL3, RHOQ, RHOV, RICTOR, RIF1, RIMBP2, RIMS2, RIMS3, RINL, RIOK2, RIOX2, RIPOR2, RLIM, RLN2, RMI2, RNF11, RNF138, RNF14, RNF141, RNF144A, RNF146, RNF149, RNF150, RNF17, RNF217, RNF40, RNF7, RNPEPL1, ROGDI, RORA, RORB, RPAP2, RPAP3, RPL13, RPL14, RPL17-C18orf32, RPL22L1, RPL24, RPL27A, RPL34, RPL37, RPL37A, RPN2, RPP14, RPRD1A, RPS23, RPS24, RPS6KA2, RPTN, RRAGC, RRAGD, RRN3, RSBN1, RSF1, RSPH3, RSPO2, RSU1, RTL5, RUNX3, RYBP, RYK, S1PR3, SACK1B, SALL2, SALL3, SAMD14, SAMD15, SAMD8, SAR1A, SARM1, SATB2, SAXO6, SC5D, SCAI, SCAMP1, SCFD1, SCN1A, SCN2B, SCN3A, SCN5A, SCN9A, SCO1, SCOC, SCRN1, SDHAF2, SDK1, SDR42E1, SEC14L1, SEC14L3, SEC14L6, SEC16B, SEC23B, SEL1L, SELPLG, SEM1, SEMA3A, SEMA4C, SEMA4F, SEMA4G, SEMA5A, SEMA6A, SEMA6D, SEMG1, SENP1, SENP2, SENP8, SEPSECS, SEPTIN14, SERBP1, SERINC4, SERINC5, SERPINA4, SERPINB7, SERPINB8, SERPING1, SERTAD4, SESN3, SETD5, SF3B5, SFMBT2, SFPQ, SFRP1, SFRP4, SFT2D2, SFT2D3, SFTPB, SGCB, SGK3, SGMS1, SGMS2, SGO1, SGSM2, SH2D4B, SH2D5, SH2D7, SH3BGRL2, SH3BGRL3, SH3BP2, SH3D19, SH3PXD2B, SH3RF2, SH3TC2, SHC3, SHC4, SHISA6, SHISA7, SHISA9, SHISAL1, SHOX, SHPK, SHROOM1, SHROOM4, SIK2, SIK3, SIKE1, SIM2, SIRT5, SIX4, SKAP2, SLA, SLC10A7, SLC11A2, SLC16A13, SLC16A2, SLC16A3, SLC17A2, SLC18A1, SLC22A3, SLC22A5, SLC22A8, SLC24A4, SLC25A12, SLC25A21, SLC25A25, SLC25A45, SLC26A4, SLC26A9, SLC28A1, SLC2A12, SLC2A13, SLC2A2, SLC30A6, SLC30A7, SLC34A1, SLC35A5, SLC35B4, SLC35C1, SLC35D2, SLC35E2B, SLC35F1, SLC36A4, SLC38A7, SLC41A2, SLC4A10, SLC4A4, SLC4A8, SLC5A3, SLC60A2, SLC6A15, SLC6A16, SLC7A11, SLC7A14, SLC7A6, SLC8A1, SLC9A5, SLC9A6, SLCO1B3, SLCO3A1, SLCO4C1, SLFN11, SLFN12, SLFN13, SLU7, SLX4IP, SMAD5, SMARCAD1, SMARCC2, SMC1A, SMG6, SMIM14, SMIM17, SMNDC1, SMO, SMURF2, SMYD5, SNAPC3, SND1, SNTB2, SNTG1, SNX1, SNX12, SNX16, SNX2, SNX29, SNX33, SOBP, SORD, SOX11, SOX30, SOX6, SP1, SP140L, SP4, SPAG6, SPAG9, SPATA13, SPATA46, SPATA6L, SPEN, SPHKAP, SPOCK2, SPPL2A, SPRING1, SPRTN, SPRY1, SPRY3, SPSB3, SPTSSB, SQSTM1, SRD5A1, SRD5A3, SRGAP1, SRGAP2, SRGAP3, SRI, SRL, SRPX2, SRRM4, SRSF1, SRSF10, SRSF4, SSC4D, SSH1, SSH2, SSR1, SSX2IP, ST3GAL6, ST6GAL1, ST6GALNAC5, STARD10, STARD4, STARD7, STAT1, STEAP2, STK17A, STK32A, STN1, STOM, STOML1, STON2, STOX2, STPG1, STRIP1, STRIP2, STRN, STT3B, STX11, STX7, STXBP5L, SUB1, SUGT1, SULT1B1, SULT1C4, SUPT3H, SUPT7L, SUSD1, SUSD6, SUV39H2, SV2C, SYT1, SYT10, SYT13, SYT3, TAB1, TADA2A, TAF1B, TAF7L, TAF8, TAFA4, TAOK1, TAPBP, TASL, TASOR, TBC1D14, TBC1D19, TBC1D24, TBL1X, TBL1XR1, TBL2, TBPL1, TBX10, TC2N, TCAF2, TCAIM, TCEA1, TCEAL4, TCEANC, TCEANC2, TCF12, TCF7L2, TCIM, TCN2, TDG, TDRD10, TEAD1, TECRL, TEK, TEKT1, TENM2, TENT5C, TESPA1, TET3, TEX22, TFAM, TFAP2C, TFCP2L1, TFDP2, TFPI, TFRC, TG, TGFBR1, TGFBR2, TGFBRAP1, TGM2, TGOLN2, THEMIS, THEMIS2, THRB, TICAM2, TIFAB, TIMD4, TIPE1, TIPE2, TIPIN, TIRAP, TK2, TKFC, TLL1, TLL2, TLR8, TM2D2, TMBIM1, TMBIM6, TMCC1, TMED1, TMED10, TMED4, TMED5, TMED7, TMED7-TICAM2, TMEM106B, TMEM106C, TMEM108, TMEM121B, TMEM127, TMEM128, TMEM132C, TMEM135, TMEM14A, TMEM154, TMEM161B, TMEM167A, TMEM170A, TMEM170B, TMEM178B, TMEM184C, TMEM186, TMEM200B, TMEM213, TMEM215, TMEM218, TMEM223, TMEM231, TMEM237, TMEM239, TMEM242, TMEM44, TMEM53, TMEM67, TMEM68, TMEM87B, TMLHE, TMPRSS4, TMTC2, TNFAIP1, TNFAIP2, TNFAIP8, TNIK, TNRC6B, TNS1, TOGARAM1, TOGARAM2, TOMM22, TOMM40, TOMM7, TOR1AIP1, TOR1AIP2, TP53TG5, TP63, TP73, TPCN2, TPGS1, TPM3, TPPP, TPR, TPRG1L, TRAF6, TRAM2, TRANK1, TRAT1, TREML1, TRHDE, TRIB2, TRIM13, TRIM2, TRIM25, TRIM27, TRIM38, TRIM39, TRIM46, TRIP11, TRIP13, TRMT10B, TRMU, TRNAU1AP, TRPC5, TRPM3, TRPV1, TRPV2, TSC22D2, TSHZ2, TSPAN2, TSPAN33, TSPYL4, TTBK2, TTC39A, TTC7A, TTC9, TTLL7, TTPA, TTYH3, TUB, TUBB4A, TUSC1, TXNDC16, TXNDC5, TYRP1, UBA6, UBAP1, UBAP1L, UBE2D4, UBE2F, UBE2G1, UBE2H, UBE2J1, UBE2L3, UBE4B, UBR1, UBTF, UBXN10, UBXN7, UGT2B10, ULBP2, UNC13D, UNC80, URB1, USB1, USP10, USP13, USP37, USP38, USP47, USP49, USP6NL, USP9X, VAMP1, VAMP3, VAMP4, VASH2, VCAN, VCF1, VGLL3, VHLL, VIL1, VIRMA, VKORC1L1, VLDLR, VPS13A, VPS13B, VPS13D, VPS26B, VPS36, VPS45, VSNL1, VSTM4, VSTM5, VTA1, VTI1A, VWA7, VWC2, WAC, WARS2, WDFY1, WDFY2, WDR12, WDR3, WDR35, WDR89, WDR91, WFDC5, WIPF2, WNK1, WNK3, WNT7B, WNT9A, WRN, WWTR1, XBP1, XIAP, XPNPEP2, XPOT, XRN1, YAE1, YAF2, YARS1, YEATS2, YIPF3, YOD1, YWHAZ, ZBED11, ZBED3, ZBTB10, ZBTB20, ZBTB25, ZBTB26, ZBTB35, ZBTB37, ZBTB43, ZBTB44, ZBTB46, ZBTB7B, ZBTB8B, ZC3H10, ZC3H12B, ZC3H15, ZC3H6, ZC3HAV1L, ZCCHC14, ZCCHC17, ZCCHC2, ZCWPW2, ZDHHC14, ZDHHC20, ZDHHC3, ZDHHC8, ZDHHC9, ZEB1, ZEB2, ZFAND4, ZFHX2, ZFHX4, ZFP36L1, ZFP62, ZFYVE16, ZFYVE27, ZFYVE9, ZG16, ZHX2, ZIC4, ZIC5, ZKSCAN3, ZMYM1, ZMYND11, ZNF100, ZNF132, ZNF148, ZNF17, ZNF174, ZNF189, ZNF195, ZNF212, ZNF225, ZNF226, ZNF256, ZNF263, ZNF277, ZNF281, ZNF317, ZNF322, ZNF333, ZNF345, ZNF35, ZNF436, ZNF451, ZNF460, ZNF461, ZNF473, ZNF485, ZNF486, ZNF488, ZNF502, ZNF514, ZNF516, ZNF519, ZNF547, ZNF549, ZNF551, ZNF554, ZNF555, ZNF570, ZNF571, ZNF573, ZNF576, ZNF583, ZNF585A, ZNF585B, ZNF587, ZNF589, ZNF599, ZNF609, ZNF611, ZNF613, ZNF618, ZNF619, ZNF626, ZNF629, ZNF639, ZNF652, ZNF655, ZNF665, ZNF670, ZNF681, ZNF695, ZNF703, ZNF705A, ZNF705B, ZNF705D, ZNF705G, ZNF706, ZNF713, ZNF726, ZNF730, ZNF74, ZNF749, ZNF770, ZNF776, ZNF778, ZNF780A, ZNF799, ZNF805, ZNF816, ZNF829, ZNF83, ZNF835, ZNF84, ZNF852, ZNF862, ZNRF1, ZSCAN1, ZSCAN2, ZXDB, ZZEF1

Column: Table_4.xlsx-Sheet1-intersection
Caption: could be one of the potential target genes of miR-1258 ( Figure 3A and **Supplementary Table S4**)  Click here for additional data file
Genes (22): ASAP1, ATF3, BACE1, BET1, BMPR2, CLIC4, COG8, CSDC2, DAG1, DLG5, DNER, E2F1, ESRRG, FASLG, GAPT, GNG2, HERPUD2, HOXD10, IL13RA1, LRATD1, MAP3K5, QTMAN
